Gene lists read by software from the paper's tables and supplementary files (Rummagene). Names were converted to human gene symbols, whatever the organism studied; row order is not kept.

Genes (68): GLRX5 AFG3L2 KCND3 TUBB4A NPC1 FA2H SCN8A MTPAP MMADHC ATXN2 OPA3 POLR3B PLA2G6 GFAP GBA2 SACS OPA1 FXN ARSA PRNP PNPLA6 SPG7 PLP1 SPG11 GJC2 GLB1 GAN PDHX ATXN1 KIF1C ABHD12 TTPA SPR AUH ATP13A2 SETX ATXN3 SLC17A5 GALC KIF1A ABCD1 PEX16 ATN1 MARS2 HEXA DARS2 POLR3A SLC25A15 CAPN1 VWA3B GRID2 CYP7B1 KCNA2 MECP2 TTC19 EXOSC3 PSAP UCHL1 VAMP1 TBP SLC2A1 PSEN1 STUB1 SDHA ZFYVE26 NPC2 SYNE1 CYP27A1
Column: v1.xml-TABLE_1-Gene

Genes (26): SYNE1 PNPLA6 STUB1 MTPAP UCHL1 ATXN1 KCND3 SPG7 POLR3B TBP GBA2 TWNK CAPN1 GRID2 VWA3B ATXN3 PLA2G6 SLC2A1 SACS ATP13A2 SPG11 FA2H EXOSC3 ZFYVE26 VAMP1 POLR3A
Column: v1.xml-TABLE_1-Locus

Paper: PMC6287914
